Source: Rummagene, which extracts columns of genes from supplementary tables. Genes are given as human symbols even where the study used another organism, and not in the table's order.

Genes (6): EGF, FGF1, FGF8, FOXO4, PLA1A, RIN1
Column: tcr-14-10-6172.nxml-Table_1-Gene_name

Paper: PMC12605221
